Paper: PMC4555978
Source: Rummagene, which extracts columns of genes from supplementary tables. Genes are given as human symbols even where the study used another organism, and not in the table's order.

Column: ce-10-089.nxml--Assay
Caption: for clinical trials (Figure 1).54 The kinase inhibition profile of BIBF1120 is provided in **Table 2**  Tyrosine kinase inhibition by nintedanib in a cellular BA/F3 assayFGFR1FGFR2FGFR3FGFR4PDGFRαPDGFRβVEGFR1VEGFR2VEGFR3LCKLYNSRCFLT-3
Genes (10): FLT4 LCK FGFR4 KDR FGFR2 FGFR1 FLT1 FGFR3 LYN SRC
